Source: Rummagene, which extracts columns of genes from supplementary tables. Genes are given as human symbols even where the study used another organism, and not in the table's order.

Genes (6): CARD9, STAT1, IL17RA, IL17F, AIRE, STAT3
Column: v1.xml-Table_I-Gene

Paper: PMC3538869
